Paper: PMC3047139
Gene lists read by software from the paper's tables and supplementary files (Rummagene). Names were converted to human gene symbols, whatever the organism studied; row order is not kept.

Column: aging-03-55.nxml--Gene_locus
Caption: of Polymorphisms. We reviewed 266 GWAS that were published up to February 2009 (http://www.genome.gov/26525384), **1**  Information of the fifteen selected SNPs associated with type 2 diabetes in Genome Wide Association studiesTMEFF2PPARGIGF2BP2WFS1CDKAL1SLC30A8CDKN2A/2BHHEXTCF7L2KCNJ11TSPAN8FTOHNF1B
Genes (12): CDKAL1, FTO, HHEX, HNF1B, IGF2BP2, KCNJ11, PPARG, SLC30A8, TCF7L2, TMEFF2, TSPAN8, WFS1
